Paper: PMC8253917
Gene lists read by software from the paper's tables and supplementary files (Rummagene). Names were converted to human gene symbols, whatever the organism studied; row order is not kept.

Column: mmc1.docx-0-Primer
Genes (6): A2M, FBXO5, LTBP1, MYLK, WEE2, ZP4
